Gene lists read by software from the paper's tables and supplementary files (Rummagene). Names were converted to human gene symbols, whatever the organism studied; row order is not kept.

Genes (13): PHB1 CLCN4 UQCR10 MPC1 COX15 UQCRQ OXA1L SDHD FTSJ1 COX18 UQCR11 MPC2 NAT2
Column: elife-98889-supp3.xlsx-Table_S2-Name

Paper: PMC12707816
